Paper: PMC9730597
Source: Rummagene, which extracts columns of genes from supplementary tables. Genes are given as human symbols even where the study used another organism, and not in the table's order.

Column: 12915_2022_1459_MOESM9_ESM.xlsx-Table_S8-Unnamed_3
Caption: For instance, a liver-specific CS-Enhancer within DGAT1 harbored risk SNPs associated with protein percentage (rs384**9**)  Additional file 9: Table S8. Transcription factor binding prediction analysis for rs384957047 mutation in the upstream region of DGAT1
Genes (8): NHLH1, MSC, PRDM4, TFAP4, ZBTB18, SNAI3, TF, ZNF341
